Gene lists read by software from the paper's tables and supplementary files (Rummagene). Names were converted to human gene symbols, whatever the organism studied; row order is not kept.

Genes (51): NEDD4L, ZNF236, ADCY4, TRIM23, HECTD1, GEMIN5, ZBTB1, SH3GLB1, HOXB3, IKZF2, DYSF, MRS2, MAPK14, JHY, USP13, PHF23, RAB27A, DUSP13B, TINF2, ACOT7, CAPG, EIF3A, BBX, WDR36, GNA15, DGAT2, VWA8, AP4S1, IMMT, KGD4, COG3, CNDP2, RIPK3, PRKD3, NUP160, DPP8, SPTBN1, GPAM, ANKRD13C, ADISSP, P4HA2, HOOK1, PDS5B, ZNF264, TULP3, GMDS, KDM1A, EXOC2, NRDC, HNRNPM, TMEM205
Column: DataSheet_2.pdf-0-ENSG00000001629

Genes (53): ANKRD40, SLC18B1, DPH3, NTMT1, THBS3, YWHAG, RIN1, SMARCC1, ITPR1, SEC31A, COMTD1, SNRNP48, LEF1, ANK3, MRFAP1L2, ADAMTSL4, CPT2, RGS3, MBTPS1, SNIP1, ANGPT1, IRF8, AOAH, SWSAP1, QTRT2, CHTOP, C2, RAPH1, EXOC6, POGZ, JAK1, ZBTB7B, MORC3, MAPK13, IQGAP2, PLBD2, PRIMPOL, USP24, GRIP1, MFSD6, NKIRAS2, NOL9, CACNB2, ZNF408, DAB2IP, FBXO4, TMUB2, TMED3, C9orf72, TTC5, CEP120, UQCC2, LRMDA
Column: DataSheet_2.pdf-1-ENSG00000136240

Genes (28): PET100, WDR25, PLEKHO2, AURKB, TCF4, MAK16, DDAH2, CACNA1E, SLC22A4, SERTAD1, NEU1, APOM, CHAMP1, LMLN, TSSC4, RASA3, ZNF460, ZBTB9, BLOC1S3, FANCF, CCDC159, HELZ, ZKSCAN8, PSMB8, SPIB, CACNB4, EXT1, ZNF286A
Column: DataSheet_2.pdf-2-ENSG00000175274

Genes (52): GPD1L, CPXM1, ARID1A, HPCAL1, USP34, GRAMD1A, IMMT, TINF2, CREB1, ZGRF1, TRPC4AP, ACADS, PER3, DOCK4, SLC26A8, RNF38, DEPDC7, KDELR2, SF3B1, EPRS1, ETFB, CDK13, TMEM260, HACE1, JHY, FBXO21, NPHP3, NPDC1, HP1BP3, SRPK1, RBFOX2, NRM, KLHL20, SPOP, LARS1, ANKRD13C, ELMOD3, CNPY3, SMARCA2, HNRNPM, GOSR1, PCCB, PPP1R12A, TES, HPS5, PLAAT2, RNASEL, HERPUD1, NAA40, CTSD, RTP4, TRIP6
Column: DataSheet_2.pdf-3-ENSG00000025770

Genes (53): NEU1, TOMM40L, CENPW, DEF8, MSRA, SPMIP8, SLC16A3, C9orf72, KCNE1, SACS, CMTM7, ZFP91, TBKBP1, MYL6B, GPBAR1, UPP1, ZKSCAN8, CA4, DIP2C, ROM1, KREMEN1, ANKH, ERCC6, LRMDA, MRPL55, APOM, ROR2, PLSCR1, OTUD3, PM20D2, TGFBR2, TSC22D3, SLC5A3, CLN3, CARD9, SPHK1, LIN7C, MYADM, LY6G6C, BANK1, GPER1, NIFK, CSKMT, PADI4, RBMXL1, TARBP1, ZNF408, TLR1, FIBP, SLC37A3, SMIM12, KCTD6, TRIB1
Column: DataSheet_2.pdf-4-ENSG00000140365

Genes (45): MYADM, TRPC4AP, HNRNPM, HACE1, PADI4, ACADS, KCNE1, RNF38, SPOP, GPER1, ZGRF1, TSC22D3, BANK1, MSRA, SMIM12, JHY, PM20D2, GOSR1, TINF2, LRMDA, HP1BP3, KREMEN1, USP34, SPHK1, DIP2C, ANKH, TGFBR2, HPS5, NRM, SLC16A3, OTUD3, CMTM7, TMEM260, SF3B1, SLC37A3, CA4, TOMM40L, NAA40, RTP4, EPRS1, SACS, HPCAL1, NPDC1, ZNF408, IMMT
Column: DataSheet_3.pdf-0-PER3; DataSheet_3.pdf-2-PER3

Genes (6): APOM, CENPW, ERCC6, NEU1, DYNLL2, PLSCR1
Column: DataSheet_3.pdf-1-CARD9; DataSheet_3.pdf-3-CARD9

Paper: PMC10933069
